Paper: PMC11304317
Source: Rummagene, which extracts columns of genes from supplementary tables. Genes are given as human symbols even where the study used another organism, and not in the table's order.

Column: ADVS-11-2308769-s001.docx-0-Gene_name
Genes (21): CCN2, CREB1, DVL1, EIF2AK4, EZH2, FN1, GATA4, MAPK7, MAX, MEF2C, NPPA, NPPB, PIK3CA, PTGS2, SETDB2, SGK1, SP1, SREBF1, SRSF9, TNNI3, YY1
